Paper: PMC8798552
Source: Rummagene, which extracts columns of genes from supplementary tables. Genes are given as human symbols even where the study used another organism, and not in the table's order.

Column: tcr-08-S2-S135.nxml--Host_gene
Caption: regulate cell proliferation, apoptosis, cell cycle, different signaling pathways, invasion and metastasis (summarized in **Table 1**)  circRNAs reported in hepatocellular carcinoma with experimentally validated functionsCUL2CDR1HIPK3RSL1D1PRKC1TRIM11RBM23SNX27SLAIN1EIF4G3AP4E1FBLIM1ZEB1FUT8THBS2NUP153SMAD2C3P1PRDM2SMARCA5MTO1PABPC1CDK13ZKSCAN1SHPRHTARP
Genes (23): AP4E1, CDK13, CUL2, EIF4G3, FBLIM1, FUT8, HIPK3, MTO1, NUP153, PABPC1, PRDM2, RBM23, RSL1D1, SHPRH, SLAIN1, SMAD2, SMARCA5, SNX27, TARP, THBS2, TRIM11, ZEB1, ZKSCAN1
